Source: Rummagene, which extracts columns of genes from supplementary tables. Genes are given as human symbols even where the study used another organism, and not in the table's order.

Genes (33): AIM2, CASP1, CASP3, CASP4, CASP5, CASP6, CASP8, CASP9, ELANE, GPX4, GSDMA, GSDMB, GSDMC, GSDMD, GSDME, IL18, IL1B, IL6, NLRC4, NLRP1, NLRP2, NLRP3, NLRP6, NLRP7, NOD1, NOD2, PJVK, PLCG1, PRKACA, PYCARD, SCAF11, TIRAP, TNF
Column: 41420_2021_557_MOESM1_ESM.docx-1-Genes
Caption: April 1, 2021. The clinical information of the LUAD patients is shown in Table **S1**  Supplementary Table

Paper: PMC8257680
